Source: Rummagene, which extracts columns of genes from supplementary tables. Genes are given as human symbols even where the study used another organism, and not in the table's order.

Genes (8): C12orf57 C2 C3 C4A C5 C6 C7 C9
Column: v1.xml-Table_2-Column

Paper: PMC3258375
